Paper: PMC10093514
Gene lists read by software from the paper's tables and supplementary files (Rummagene). Names were converted to human gene symbols, whatever the organism studied; row order is not kept.

Column: foods-12-01354.nxml--Concentration
Caption: was applied to soil and leaves. The specific orthogonal design scheme is shown in **Table 1**  L16 (8 × 23) orthogonal test schemeC1C2C3C4C5C6C7C8
Genes (6): C2, C3, C4A, C5, C6, C7
